Paper: PMC3829811
Gene lists read by software from the paper's tables and supplementary files (Rummagene). Names were converted to human gene symbols, whatever the organism studied; row order is not kept.

Column: 1743-422X-10-329.nxml--BLAST_result
Caption: Table 1 shows the top **2**  List of all 17 down regulated genes and their functionsJAG1c-KITJUBSERPINB1CD59COTL1RASL11BDUSP1RAB8ARPL30UBTD2CKS2SRP9CRIP1ID1RNF7RPL39
Genes (16): DUSP1, SRP9, JAG1, UBTD2, CRIP1, AJUBA, RNF7, CD59, COTL1, RPL30, RASL11B, RPL39, SERPINB1, RAB8A, CKS2, ID1
